Gene lists read by software from the paper's tables and supplementary files (Rummagene). Names were converted to human gene symbols, whatever the organism studied; row order is not kept.

Genes (12): TSSC4, MOB2, BANF1, CFL1, PSMA1, PSMC3, MED19, BRMS1, POLR2G, HRAS, MRPL17, PTDSS2
Column: 335_2024_Article_10097.nxml-Table_2-Positive_expression

Genes (12): BTNL9, MT-ND4, MT-ATP8, MT-CO3, MT-ND2, G6PC1, DMGDH, MT-CYB, MT-ND4L, MT-ATP6, MT-CO1, MT-ND5
Column: 335_2024_Article_10097.nxml-Table_2-Unnamed_4

Paper: PMC11880097
